Paper: PMC7062733
Source: Rummagene, which extracts columns of genes from supplementary tables. Genes are given as human symbols even where the study used another organism, and not in the table's order.

Column: 41413_2020_Article_89.nxml--Candidate_gene_s
Caption: in a typical GWAS (so-called “multiple testing”), a significance level of P < 5 ×**1**  Susceptibility loci in AIS. Table of significant associations and OMIM-related phenotypesLBX1GPR126BNC2PAX1ABOSOX6CDH13BCL2PAX3/EPHA4AJAP1SOX9, KCNJ2MIR4300HGLOC101928978MTMR11ARF1TBX1LINC02378/MIR3974CSMD1KIF24BCKDHB/FAM46ACREB5NT5DC1LOC101927021/UNCXPLXNA2AGMO/MEOX2FTO
Genes (18): PLXNA2 FTO ABO MTMR11 ADGRG6 BCL2 SOX6 CREB5 CSMD1 AJAP1 CDH13 PAX1 LBX1 BNC2 KIF24 ARF1 NT5DC1 TBX1
